Paper: PMC5517520 (part 40 of 64)
Source: Rummagene, which extracts columns of genes from supplementary tables. Genes are given as human symbols even where the study used another organism, and not in the table's order.

Column: 41598_2017_5960_MOESM5_ESM.xlsx-Supplementary_Table_5-Unnamed_300
Caption: (PKSP) search to identify novel putative substrates of these kinases. The resulting search produced 1234**5**  Supplementary Table 5
Genes (1575): DYRK1A, NRCAM, DTHD1, KRT13, SLC26A8, OR5AS1, GPATCH2, FRMPD2, FCHO2, DMRT1, IKBKB, PHF1, PCDH11X, DENND4C, FAT2, PCARE, FCHO1, EGR2, AGPAT2, KLF4, NOVA2, ANKRD12, CBX2, SHFL, CDH2, BRICD5, TIMD4, LURAP1L, HIVEP1, DBR1, ACAT2, MECP2, KSR2, UNCX, MACF1, GSX2, SLC22A14, SLC39A11, TRIM64C, WDFY3, TOR1AIP1, ECT2, RASIP1, RELA, ZDHHC24, LMBR1L, SETBP1, TEP1, STARD5, DCHS1, HTR5A, SRRM4, ANKS1B, SRCAP, USP24, ORAI1, MYBPC1, PKD1, CAGE1, FOCAD, TRDMT1, PHF2, ADD1, FCAMR, DENND10, MTF1, KIDINS220, TBR1, ASPG, SMTN, FAM149A, CD74, ZNF583, CRTC1, UNK, NR2E3, HIVEP3, INAVA, PSMB5, ALG14, DNAJC21, KIAA1210, AMOTL2, LYST, IRS2, PRKAA2, LTB4R, KCND3, FMN2, GGA1, RAB11FIP5, SLC29A3, GABRD, USP3, OBI1, TCP11L1, UBAP2, KIAA1549L, SYNPO2L, TMC3, OSBP2, SENP3, JHY, FPGT, COQ9, IRS4, NUP42, PBX1, DPPA4, OAS1, SPATA31F1, NUP58, CHD2, CTAGE8, WWC1, FRYL, TSSK2, NVL, GJC2, ERV3-1, NF1, CELF4, ETV3L, SUPT6H, MED12, EPS8L2, FSIP2, RUBCN, CCNL2, PGBD5, KIAA1614, MFF, SNUPN, ANKRD27, RNF25, FNIP2, ARHGEF4, CAMK4, LAMP3, TRIM64, BST2, MDM2, ASB3, E2F4, DDOST, DCHS2, RAD51, DLX2, PCLO, LILRA2, SPEN, MEPE, GPR3, SPTBN5, HRH1, PPM1D, USP4, BNIP3L, HELZ2, CARHSP1, ZDHHC4, FBXL13, BDP1, ERBB3, PCDH11Y, CPSF4, ATRX, BRCA2, NGLY1, TOP2A, BTRC, PATJ, NHSL2, PRXL2B, LRP1B, OSBPL1A, PIAS2, LAMB2, RABGGTA, SLC22A31, KIF23, EPB41L1, ISM2, LMNA, CHSY1, NTRK2, AHNAK2, TNFRSF21, OSBP, C2, PARPBP, SIAE, ERG, SMG6, OTOA, TTLL5, AFDN, PEG3, SBNO1, NRG3, CINP, ABHD12, TBL3, PRKAA1, CYB561D1, MUC5B, FBRS, PPDPF, ROBO2, TSSC4, CCDC57, GTF2IRD1, TEDC2, BRSK2, PASK, SIPA1L1, CKAP4, TSC22D1, KCNJ2, MTOR, CASR, BPTF, ACP1, BRAF, PLEKHH2, ZNF621, TROAP, SLC41A1, MRTFB, TIMCC, ACAN, CHD1, ECD, NYAP2, MYCBP2, LILRB4, SINHCAF, PLEKHA4, FOXF2, CDH23, LRRK2, PHRF1, POU3F4, KRTAP24-1, NFE2L1, LRRC74B, SPATA2, LRRC71, MUCL3, EVC2, XPO4, PPP1R12B, BSN, MAP3K9, ARHGAP21, TGIF2, NACA, KSR1, DUSP15, CEP95, MLLT1, SP7, FCRL3, TMEM63A, CDS1, NRIP2, NDC80, ZDBF2, LPGAT1, DAB2IP, B3GALNT2, PPM1E, FAM117B, BCOR, WEE1, VILL, SRSF2, PRTG, LAMA3, QRSL1, ABLIM2, CENPU, AGAP3, ZNF318, NEURL1B, S1PR5, ATP13A2, TIMM8A, CWC22, MTA2, IRF2, ZNF620, FOXO3, SSUH2, MGAT5, RSL1D1, CAMSAP1, GOLGA8T, CRISP2, PKD1L3, BRIP1, RBM23, UNC13B, BCAS3, MAP4K4, CACNA1I, BCL9, TUBGCP5, NECAB2, SOX4, SLC39A5, DCLK2, GPRIN3, HEXA, XIRP1, NAB1, NUP54, CEP131, RFX7, POTEB3, PRPF8, BUB1B-PAK6, FOXA3, GPR135, LARP4B, CCDC122, POMT2, AGBL2, NRG2, MUC5AC, LRIT3, HEXD, UNC13A, SIRPB1, TNXB, BCL6, GJA10, STK35, SRRM1, ESYT3, SOX11, HNF1B, TMF1, KLHL1, LRFN5, TULP2, EML2, NAV3, MIA2, SEZ6, MYZAP, GCAT, SLF2, DLGAP4, PHF8, SEL1L3, RIPK2, TCF7L1, STARD8, TSC2, SNPH, MARK4, TMEM131L, LURAP1, NINL, CDC27, SETD3, SEC16A, GRIP2, NOS3, MRPL14, TPBG, NOL9, KIT, NHS, FAM110D, TGS1, PSMG1, NUP155, KCNT2, LRIT2, BRWD3, SMARCAL1, GLT1D1, OLIG1, SUZ12, UBAP2L, MUC2, TMEM72, TENM3, PEX11G, KHDC4, ADAR, STXBP5L, ODAM, ARFGEF2, NEDD9, NUP43, CITED4, LACC1, BIRC6, HADHB, PCBP4, SMIM14, FAM222A, FANCA, VPS9D1, HIRA, LINGO4, ABCB10, RBM15B, EML1, POM121C, WDR26, TNF, OAS3, RAPGEF6, NMUR1, CUL4B, CUX1, DMD, EXTL3, NUP98, FOSL1, PPP1R10, PSD2, PPIG, TCEA3, ASXL3, CFAP97, CUL9, ZNF236, MON2, CEP43, POU2AF2, AKAP9, MUC22, CDCA2, ADGRL2, DUS3L, FHOD3, BLTP1, WAPL, NUP214, VWA5B2, STRN, ZDHHC5, SELENON, PLEKHG5, SND1, ANKLE2, LRRC8E, NFAM1, MAU2, ZFHX4, CEP295, FSD1L, EYS, ADCY1, DRC12, EYA3, PCDHGA6, PAX1, TBC1D4, MEGF9, HNRNPH2, IGHMBP2, NEURL1, CHEK2, TLE3, ZNF646, ARHGAP4, CTNND2, TNRC6C, SPHK2, PDZD7, TNRC18, POM121L2, ZFP64, FAM53A, INTS8, AP3S2, GEMIN4, CARMIL1, BORCS5, WDFY4, GARIN5B, PPP1R9B, R3HDM2, ZNF410, LEO1, LRP5, SPATS2L, HTR7, FAM13A, ABCC6, FPGT-TNNI3K, FERRY3, BICRA, KIFBP, PNN, RAB3IL1, PHLDB1, GPATCH8, AP4M1, DCTN2, MUC16, KANSL3, INO80D, SBK1, PCDHB7, PCDHGA3, USP42, HSPB7, RRP7A, ZNF207, IL40, MN1, NME4, LRRC8D, NR1D2, EHMT1, TNS2, ATAD2, FBXO42, TRRAP, SLC71A1, LDLRAD2, AMN1, NDST4, PRRC1, ARL3, RICTOR, ARHGDIG, UNC79, CLN5, ODAD1, FBXL12, ACAA1, HTR2A, DUSP10, CYP51A1, C2CD2, SIK1, TXNRD1, SPATA7, REV3L, WIPF2, TSSK1B, HACD3, PPFIA3, GRAMD2B, HHAT, PRKD3, CHCT1, ZAN, CNTFR, GOLGA8Q, ZBTB11, LRCH3, FAT4, ASAP1, NYNRIN, TBC1D2, ROBO4, ARHGAP15, FAM81B, PEAK1, HIPK2, MSL3, ADGRG2, PLPP3, PLXNB2, EFNB1, CCP110, TMC5, GIPR, ZNF212, CNTNAP3B, ZDHHC8, SHE, PDZRN3, TNK2, ATP6V1C2, EIF4G2, MED13L, MAP3K21, CNGA4, COL17A1, PLEKHA7, SLC25A41, BTBD3, NUTM2G, C1orf162, IARS1, MAST4, ASB13, HAVCR2, WWC2, RALGAPA2, JMJD1C, PWWP2B, PACS1, PAX9, C7orf33, CDH19, ARID3B, SPG7, MED13, REDIC1, RBFA, REXO1, TNS3, RARA, TET3, MUC4, IL4I1, DENND4B, SLC5A7, SOX6, NRBP1, ITGA9, PAX4, EP400, GLIS3, PCDHGB2, TRIM64B, SERINC4, ARHGAP33, COBL, MAP3K4, MARK2, ADAMTS3, GYS2, SASH1, NFATC1, SOS1, MUC20, TBX3, ADCY7, KHSRP, GPHRB, SMPD3, CHIC1, PPP1R12A, GAB2, MORN1, HTT, CEBPB, ANKS1A, SYT5, TBC1D10A, UBN1, ZEB1, SPG11, MCC, JMJD8, EIF5B, MUC17, SWI5, POR, ZNF268, NXF1, HECTD4, PAK5, PTPN21, LNX1, MYO18B, STK40, RLIM, ZBTB4, GPSM2, OR10C1, CXorf49, PDCD6IP, LARP1B, RELN, SECISBP2, LDB2, CLIP4, NHSL1, PTPN22, NLK, KDM3B, TSSK3, ZDHHC16, TNNI3K, OTX1, BAHCC1, STK10, TBL1XR1, MUC3B, PRRG3, FAM133A, WNK2, SAMD4A, DMTN, BIRC2, TOR2A, COL15A1, SYNRG, CEP78, PDE4D, TIAM2, SOX5, USP14, UBN2, CUBN, HMCN1, ZCCHC10, NCOA1, TLE4, SGIP1, ERC1, POLR3C, MARF1, CNTLN, SEC24A, INTS3, MAN2C1, MARK1, YME1L1, TCIRG1, GCOM1, TULP4, PLPPR4, MADD, THPO, RXRG, TIAM1, MYOM1, CA5B, CDK12, MKRN3, CTSE, UBL7, MDFIC, QRICH2, RNF43, VCAN, TCERG1, PRR30, ABCC8, INPP5J, RAPGEF2, MBD6, MEPCE, C16orf89, SIGLEC11, ERVW-1, SRGAP2, ADGRF5, FAM133B, RYR1, MAGI2, TBC1D1, SETD2, PADI1, TMEM63C, DMXL2, POU3F1, RAD51D, CD7, NR4A1, HSF4, EXPH5, MSANTD2, RYBP, ARID1A, BAZ2B, USF3, CLIP2, GLI3, GAS2L1, DDX46, ANTXR1, MYL10, AGGF1, PLEKHM1, PRMT9, CSMD2, FRY, SMAGP, CEMP1, NR3C2, MAPK8IP3, NEXMIF, RAX, FMN1, XPO5, PRRC2B, TNFRSF17, BCLAF1, PLEC, ELL, ATOSA, PLCG2, TENM2, IGSF10, FOS, CHD9, GIGYF1, BRD10, CELF1, SBF1, APC2, KIAA1217, HCN4, FBXO33, RNF19A, DCXR, KDM6B, CLMP, ZNF703, POC1B, JMJD6, KLC2, BMPER, CAPRIN2, ZNF253, USH2A, MYRFL, RREB1, INSM1, FOXP2, NECAP1, CDH4, GJA1, IGSF1, VPS13C, SLCO5A1, ZEB2, BDH1, KMT2A, SETX, CFAP206, HAND1, ZFC3H1, RGS3, GTF2IRD2, ZFP28, VWF, SLC4A11, RGSL1, CD300LG, LMX1A, FAM135A, PPP1R3A, DNAJA3, GLUD1, NKX6-1, PLCB1, C2orf15, RASSF4, ZFYVE9, SKI, UCKL1, PTCD3, RHBDD3, C6orf132, L3MBTL1, ZNF572, DPP9, DIS3L, PHLPP2, SWT1, ANKRD17, TUT1, MMP11, ROR2, CSRNP1, PPFIA2, TP53TG5, NKTR, SUPT20H, STRBP, DOCK6, AP3B2, FBXO41, SVEP1, MAGI1, TENT4A, TAP1, EMSY, PIGV, TGIF2-RAB5IF, SNX16, LMTK1, FREM2, AMER3, STIM1, DLG5, ZMYM4, GPRASP2, SRSF7, MUC12, CRTC2, CELF3, POU3F3, TRIM66, LPIN2, IFT22, WDR53, ZNF33A, ITSN2, MGRN1, SIPA1L3, NIM1K, APOC4, NUMA1, DENND5B, PRDM2, ALMS1, NADK, GUCY2F, AMOT, ATF7IP, SP1, DDIT4, PIAS1, GTF2IRD2B, SEC14L3, LTO1, LONP1, VN1R3, NR4A3, KMT2E, DLC1, HDGFL2, FOXB2, CCDC7, KCNV1, ARHGEF40, CNTN5, TSHZ3, ROCK1, HNRNPH1, KIAA2012, BRD2, PRR16, HUWE1, SIRT1, FBLN5, RNF10, PTPRC, KCNQ1, TANC2, TNRC6B, PRRT4, MUSK, CTAGE15, DYNAP, ZNF704, OTOP1, PAX8, QSER1, ANK3, KIAA1143, ZC3H11A, LRRC36, COMMD4, PDLIM3, SP2, SPATC1, POTEF, SPEF2, GOLGA8J, EPN3, CNTNAP5, RALGAPB, SEBOX, AAK1, POU2F2, JCAD, DMKN, BLTP2, CLASP1, NAV2, SYCP2, CELSR3, ATG9B, LMCD1, IGF1R, ABCC12, MEGF6, FOXK1, OR10W1, GCFC2, CDH24, MYLK, ASXL1, PSMB9, GPR65, CMKLR1, TPCN1, ACAT1, PCDHGB6, TLE5, LZTS2, SYNGAP1, ZC3H3, RFX4, RNPS1, VEZF1, POU3F2, GOLGA8N, MTMR4, CDKL5, HECTD1, MUC21, IL16, FOXD2, GUCY1A2, GPR137C, MAST2, MUC19, OAS2, COL4A2, ATM, SP9, SPATA31D4, ENDOD1, SH3BP2, CTAGE9, HERC1, TAS2R3, PCYT1A, MEI1, DOCK7, CTTNBP2NL, TNIK, ADRA2A, BCL3, GOLGA3, ATXN7L3, PIK3R3, TAX1BP1, TXNRD2, KANSL1, SNX15, DDB2, PDZD9, CCSER2, PHLPP1, PXK, MPHOSPH9, CIAO3, GOLGA8K, CDH3, PRMT2, CNN2, SYNJ2, EIF3H, RAB11FIP1, ZFHX2, NACA2, EPS15L1, NWD2, NSD1, NRROS, DNAH1, DRC3, GLUD2, PRDM13, BIN2, ANKHD1, PBX4, PCDHGB4, RIMS3, AGFG1, OBSCN, ADAMTS17, DIP2C, GORASP1, PRRG4, LY9, SEPSECS, RTL9, C12orf60, ANK2, ZMAT5, SYN3, ZC3H11B, ZFPM2, GRIP1, TNFRSF1B, ULK1, SLC6A3, FHOD1, DAGLB, TEX15, COIL, APOB, EEF2K, ATXN1, CDON, ARHGEF26, KHNYN, ZNF233, TBX18, ZFPM1, TBX15, IFRD2, FILIP1L, SIK3, SPACA3, LOC102724428, PCDHGA9, ZRANB2, TGM5, UBXN4, BRD4, CNTNAP3, KIF26B, RUNX3, LRRC32, EVC, PRUNE2, HEATR5A, ASCC3, EED, ZIC1, UTRN, SSH2, SETD5, PRICKLE2, DMXL1, AFF3, RAD54L2, CDK13, FNDC3B, APBB1, SHOC2, POTED, ALG8, C12orf56, PLEKHA6, TSC1, CD300A, RASA1, PARM1, THADA, MLIP, USP31, TNKS, PXN, STKLD1, FASN, POM121, CPEB1, AUTS2, PACSIN2, NOTCH4, UBR4, MBD5, ZNF839, SLC2A4RG, LINS1, TTLL9, ASAP3, USP9X, KANK2, RUNX1, KIAA0319L, SALL1, OLIG2, SALL2, INTS12, STK36, GARRE1, MPP7, MAP3K10, AKAP12, ZFP36L2, CEP170B, SIPA1, TRAF7, UNKL, EEIG1, ETNK1, TMEM200B, EPC2, DNM2, GOLGB1, ROR1, LMTK2, MAP3K6, CKAP5, PCSK6, STARD9, OR2AJ1, KRT20, SLC22A8, TGFBR2, EVI5, RELB, RP1L1, LATS1, TXLNA, CSTPP1, TECTA, CLDN15, C1orf35, CMTM8, SAMD8, GOLGA8R, DIXDC1, QPCT, LDAH, ZFHX3, NKAPL, CHST5, MS4A7, ADAM19, RGS12, MRPL27, DNAH17, ARHGAP26, ZZEF1, RASSF10, SH3RF2, CTAGE6, C2CD5, ARID1B, ZNF592, ATN1, FLYWCH1, LPAR5, DACH1, FBXL18, BAIAP3, ANKRD24, ZKSCAN7, FXN, GABPB2, GNB1L, ATG2A, EGR4, MAP3K13, GOLGA8O, NCOR2, ADRA2B, NLRP12, TMEM260, OLAH, NUTM2F, EGR1, SNRK, ARPIN-AP3S2, ADHFE1, CNOT1, SLC25A11, PBX2, ZBTB44, COPRS, ARHGAP6, CACNA1C, ZC3H18, GORASP2, PPARA, RANBP10, RARB, SMG1, FCRL5, NOTCH2, MLH1, MICALL2, FLNB, FAAH, ADORA2B, SF1, ACD, SPATA31D3, ACACA, ITGA5, HNRNPF, SP8, AOX1, PIGH, COG1, C10orf120, EDEM3, MAP6, DGKD, POTEC, ADGRF3, TEKTIP1, UNC119, PRX, ARHGAP10, NFATC3, SPRY1, XPNPEP2, FAM124A, UBR5, PCNX1, ADGRD1, ARID4B, FBXO4, PROSER1, HOXA3, CSPG4, ADRA2C, MUC3A, TBC1D5, SH2B1, GLT8D2, TIMELESS, SACK1D, GRIN3A, ZBTB37, PACRGL, EIF2AK3, FAM114A1, CDKN2AIP, EDC4, TRIM24, TBPL2, MYOCD, TRIP12, TMEM121B, MYBL2, SRRM2, MORC3, RNF213, CD19, FBXL5, GPR158, SPATA21, PRR14L, EHBP1, FREM1, OTOP2, RUFY3, TANC1, CHIA, ATP7A, ELK1, ABCC10, CFAP126, PTPN23, TCF20, CCDC142, KDM2A, SRRM3, STAC3, AP5Z1, GPBAR1, SLC6A12, CFAP92, ACRBP, LAMB4, TMEM132B, MICAL2, C2orf66, ADCY8, HADH, LSM14B, IRX4, FAM219B, ATXN2L, EML3, LMAN1L, C1orf159, ARHGEF12, SLC25A36, RASGEF1C, ZC3HC1, POU2F3, SREBF1, SETD1B, BOD1L1, ATP8B1, PPRC1, BARHL1, RNF169, DGCR8, DDX3X, PLEKHG2, SIPA1L2, DRC5, NCOA2, SORBS1, SENP7, LIN52, ACAD9, LPP, SCYL2, XRN1, YLPM1, CACNA1F, TAF4B, NLRP5, POU2F1, NUP153, ATP10A, CENPP, FOXC1, RBBP6, MEF2D, GAL3ST4, PER1, PPARD, AARS2, GSE1, NEDD1, AMPD2, DENND5A, CTAGE4, NDFIP1, SIK2, PCDHGB3, PROSER3, ASL, CHD8, RTF1, DISP2, ASH1L, DCP2, CCND3, SLC9A1, NFATC4, SLC25A33, SH3KBP1, CIB2, GFRA2, ANKLE1, KLHL42, DUOX1, TBC1D10B, PSD, SLC2A13, TNNI1, PFKFB4, ZNF804B, CACNA1S, LRTM3, BAG4, WWC3, TIMM23, NAP1L3, HBP1, MAP3K20, HELZ, ZHX3, LRFN2, DYNC1LI1, TOP2B, ZNF395, PUM2, ASTL, TGOLN2, DNAH9, MDM4, POU6F1, RTEL1, ARHGAP39, HEXB, PDS5A, CNOT3, CDC25B, CHERP, COL4A6, MARK3, C9orf152, PCBP2, VPS13D, CCNF, APC, GPR75-ASB3, AP1G1, SNX18, KIAA0232, KLHL29, INTU, DLG2, FOXK2, FARP2, DLX4, DOCK4, RALGDS, SYNE2, CBFA2T2, USF1, FRMD4A, VCAM1, PCDH19, SEC24C, ZNF653, PHYKPL, ALG13, DCUN1D4, EPB41L4B, SEC24B, ZNF469, ARRDC1, LOXL4, CRTC3, EZH1, IQSEC1, SUB1, SORCS1, ZNF827, CD44, FBXL19, DUOX2, FBXO30, VKORC1, UBE2O, HDAC9, CMYA5, MESP1, SCIN, BTBD7, VWA3B, BCORL1, MGA, GYS1, SHC4, RNPC3, GPS1, BNC2, NLRP7, LYPD1, WNK1, FAM114A2, SPATA18, DVL1, ICE1, NUFIP2, PCDHGB7, IWS1, C8B, UMODL1, SIGLEC10, MAGEA8, MTCL1, ASAP2, DCDC1, CPEB2, SLC1A4, SRPRB, PDE3B, PARP15, MAGI3, AHNAK, FOSB, UNC13C, KRT82, POLH, RPRD2, COL14A1, ITFG2, TMEM200C, SOCS1, SPATA31D1, KIAA0408, NFKB1, FGD1, CPT2, EXOC2, CEP170, IRX5, INPPL1, EYA4, CASKIN2, MEOX2, IL15RA, PBX3, IRAK1, HASPIN, HSPG2, URI1, NHSL3, RGS14

Column: 41598_2017_5960_MOESM5_ESM.xlsx-Supplementary_Table_5-Unnamed_301
Caption: (PKSP) search to identify novel putative substrates of these kinases. The resulting search produced 1234**5**  Supplementary Table 5
Genes (46): WT1, HIVEP2, CEP20, CPA5, CCDC157, UNC13C, RIMS1, RELA, TFDP3, LTBP1, RIMS2, MYL7, AKNA, RRN3, ALDH18A1, MEF2C, MEF2A, GARIN4, ZNF550, ANK2, KRI1, XRN1, ANKRD27, SINHCAF, SH2B2, GALNT2, STIM2, SYCE1, SSTR5, MTCL1, GALNT15, LMO7, KIR2DS5, TFDP1, FANCM, PCDHGB4, CSMD1, ITPR1, SLC30A10, ZNF644, MYLK2, GATM, FBRSL1, FATE1, SCN9A, AKAP12

Column: 41598_2017_5960_MOESM5_ESM.xlsx-Supplementary_Table_5-Unnamed_303
Caption: (PKSP) search to identify novel putative substrates of these kinases. The resulting search produced 1234**5**  Supplementary Table 5
Genes (5): TP53, IL2RB, C8orf58, UPF1, TAP2

Column: 41598_2017_5960_MOESM5_ESM.xlsx-Supplementary_Table_5-Unnamed_304
Caption: (PKSP) search to identify novel putative substrates of these kinases. The resulting search produced 1234**5**  Supplementary Table 5
Genes (238): NRIP1, SF3B1, MYL9, CTTNBP2, HECTD4, GOLGA2, CTU2, NCOA4, TASOR, OR10AD1, RBMY1E, ARL15, SMG1, PLEKHH2, PRP4K, SIGLEC12, CDK5RAP1, PRRC2A, DVL2, DDX3X, ABCC12, DDX49, OBSCN, SIGLEC7, AEBP2, ABCC11, HDAC1, MFSD12, MUC19, DDX1, MPRIP, KIF3C, GALC, PIGR, PCDH7, CC2D1A, RPS6KA1, MYO18A, SRRM1, NUTM2A, YIPF3, CABLES1, UBN1, ABCC4, OR11A1, SUN2, DCC, MYL2, DNMT3B, RBMY1D, STAC3, PDE4A, PPIP5K1, VPS13D, ABCA2, NSMF, PPP2R5C, ANGPTL7, TBK1, DCST1, CEP104, ADAT3, SOX30, DDX47, ALDH1L1, RBMY1F, SCPEP1, ONECUT3, SELENOS, JAG2, ZMYM6, SMOC2, BRPF3, FMN1, BDH2, RBMY1C, ATAD5, KMT2E, FBXO42, STXBP2, CENPC, ABCC6, DCLK2, ROBO1, TENT5B, PLAAT4, PAN3, KIF13B, ABCB1, BICRA, HPS4, CCDC62, ZBTB25, CEP170, ZNF559-ZNF177, NEK4, SDK2, GPBP1L1, BRF1, MYL7, TRARG1, SLC68A1, NMU, SNX18, ABCA1, C10orf71, CYP21A2, PATJ, IL17RE, GARIN5B, PCDHAC1, CAVIN2, MMRN2, ZCCHC2, CERKL, CDC14B, DGKA, DIO3, NUTM2E, TPD52L3, PNPLA1, EIF2AK1, ZFYVE9, ZBTB1, MCC, DAND5, MYL12A, NYNRIN, ATP2B3, ABRA, BORCS5, OR1E2, ESYT2, LEUTX, PHRF1, CPEB3, ZMYM4, PRR14L, ANKMY1, DSCAML1, MIS18BP1, PIP5K1C, ADGRG7, PCDH8, C4orf50, ANKRD36, PGM1, TTLL13, EVX1, PIK3C3, SYNDIG1, RAD51D, VENTX, CCDC106, SMARCC2, IL17RD, GCNA, SRCAP, KISS1, CEP350, NUTM2B, ARHGEF10, CSRP1, TLE2, AURKB, MYL5, NEUROG2, SLC9B2, HTT, NUTM2D, BLTP1, CDH26, SHANK3, TG, LSM3, MYL12B, GTF3C5, RICTOR, ZNF281, NUTM2G, FLG2, PAK2, ZNF559, MROH1, MEX3C, HEBP2, SIGLEC9, FAAH, RBMY1A1, ANKRD36B, RTN3, CRAMP1, E2F8, SPEG, TPD52L2, CELSR2, CELF5, SIGLEC1, NUTM2F, SNX19, ATP13A4, CPNE1, CLCA4, KRT24, UBXN7, TPD52, GPATCH1, NCK2, MESP2, TP53BP1, CELF3, SWSAP1, TRIM22, CRYBB1, MUC12, CREBBP, CDH2, GGA3, PCNX2, SLC47A1, GAL3ST4, KRT84, HMGCR, CELF4, ZFP36, LAMA4, ANKRD36C, IFI30, DTX2, TOB1, TSPYL2, NPAS3, TPD52L1, RBMY1B, NOVA1, DDX3Y, ABI3BP, ZNF608

Column: 41598_2017_5960_MOESM5_ESM.xlsx-Supplementary_Table_5-Unnamed_305
Caption: (PKSP) search to identify novel putative substrates of these kinases. The resulting search produced 1234**5**  Supplementary Table 5
Genes (208): PACS2, UTP20, MDH1, FAT2, ZRANB2, TDP1, TTL, ITGAD, ARAP3, LTBP4, SCARF1, DSCAM, DNASE1L1, FHOD3, LMX1B, PLEKHH2, PCSK9, NUAK1, TLR4, GRIK5, SKAP1, F3, ALDH1A1, NCOA2, ARVCF, ZIC5, PXDNL, ROBO3, ZNF462, PHF11, FRS3, ITGB4, SPATA2L, SHC3, NRK, ARHGAP11A, NUAK2, CENPC, WWC1, SNRNP200, ZNF652, IL17RD, NIM1K, PSTPIP1, PRRC2B, IRS1, FER, SLC2A6, VMP1, BCAR1, ICE1, SLC11A1, DCHS2, MPST, MUC19, C12orf42, ATOH8, CA11, PNISR, FAM111B, FAM120A, KATNIP, NHSL2, TMF1, RALA, FLI1, APBB1, INPP5K, ARHGAP42, CHERP, CBLB, ACE2, PCDH19, GABRG2, PRRC2A, PEAR1, PCDH15, PURB, DNAJC21, ING4, MTOR, PTPRB, ACTRT1, CGNL1, ZGRF1, FIBCD1, PKHD1, SUZ12, WDFY3, PLEKHG1, KRT76, ELFN1, KIF26B, CA14, NEMF, CCNK, ARAP2, PPBP, ARAP1, FHOD1, MVB12A, CFAP95, LRRC27, MCC, NGFR, NOM1, ZDHHC8, DOK1, SLC4A7, ARHGAP20, SNX29, CARD6, PCDH11Y, U2AF2, ZDBF2, ZNF474, WWC2, DLG2, NCKAP5L, LOC102724428, HTRA2, LRRCC1, NUP155, AMPD1, MARK1, ZNF433, SIK2, MEI1, GRM4, MAGED4B, PRDM16, KLHDC3, NEB, RTL9, ZNF710, UBE2O, OTOS, RASA3, FERMT2, ZNF598, HSPA12B, PLEC, SAMTOR, PRMT8, SPSB3, SIK1, MAP3K5, GSC, TTLL7, CENPU, CCDC88A, CLASP1, AMBRA1, SLC25A37, NEDD9, HNF1B, KIF26A, ABLIM3, PSEN2, MARK3, MADD, BEX5, SUPT16H, MARK2, MARK4, OTUD7B, ATG2B, CLASP2, PTK2B, KIF23, RIN3, SKAP2, KDM5C, WHRN, F5, SEMA7A, SUGP1, OTUD7A, SLC25A28, ZCCHC2, CDH16, SMC4, GRIK4, CD96, SYNPR, CDHR5, MSANTD2, HK1, SIK3, CLSPN, CCDC15, BBS10, ELFN2, IHO1, MAGED4, CUL9, ZCCHC14, PCDH11X, ALDH1A2, ADGRF3, KMT2C, RALB, BRCA2, FAM81B, BAZ2A, HSF1, VRK1, FUNDC1

Column: 41598_2017_5960_MOESM5_ESM.xlsx-Supplementary_Table_5-Unnamed_306
Caption: (PKSP) search to identify novel putative substrates of these kinases. The resulting search produced 1234**5**  Supplementary Table 5
Genes (36): SRSF6, SRSF1, DDX23, SRSF11, SNRNP27, SRSF8, SCAF1, SRSF4, RBM26, CCNL1, CHERP, SHANK2, ZRSR2, SRSF2, DDX46, PPIG, LBR, SRRM4, U2AF1, PPHLN1, CLASRP, NKTR, RSRC2, SCAF8, PPRC1, SRSF5, ACIN1, ZRANB2, SRSF7, FARP1, LOC102724594, ARL6IP4, SRSF3, ERBB3, SFSWAP, RSRP1

Column: 41598_2017_5960_MOESM5_ESM.xlsx-Supplementary_Table_5-Unnamed_307
Caption: (PKSP) search to identify novel putative substrates of these kinases. The resulting search produced 1234**5**  Supplementary Table 5
Genes (173): PFKP, CFAP57, EVC2, ERCC8, PFKL, DSCAML1, ZNF177, ZNF48, ZNF555, APOA4, ZNF133, ZNF347, KALRN, FTH1, ARHGEF5, DCHS2, ZBTB48, ZNF558, ZNF605, GLI2, SUSD3, NEDD9, ZNF436, XDH, NUP188, ZNF774, FITM2, FBXO9, ZNF200, CDC42BPA, CPD, ZNF75A, ZNF267, BPIFB4, ZNF140, SLC12A7, ZNF33A, SLC1A3, ZNF559-ZNF177, SECISBP2L, TCOF1, TSHZ3, WWOX, ZNF180, PLOD1, SUCNR1, ZSCAN5C, ZNF333, SPON1, ZNF75D, ZNF18, ZNF12, SGCZ, ZNF629, ZNF487, ZNF875, HLA-DOB, CDH23, DIP2C, SPEG, WBP2, ZSCAN16, ZNF33B, ZSCAN2, ZNF768, C10orf71, WNK1, ASPM, ZNF146, EVI5, ZNF358, ZBTB24, NLRP10, PCDHGA8, NDRG2, CFAP74, ZFP41, ZNF248, CELF6, ZNF37A, ZNF462, MUC12, MGA, ZNF625, ZNF394, OR4D2, ZKSCAN4, ZNF286A, ZNF324, MYO18B, ZNF782, DCST2, ZNF672, ZNF486, SPATA18, ZNF500, CCK, ACOT7, PCDHGA9, ZNF514, PRMT8, LAMP3, ZSCAN5A, ZNF559, SLC5A7, ZNF846, ZNF81, ZKSCAN3, ZNF10, CRYBG2, TBX18, ELAPOR1, WT1, ACAD9, ZNF497, ZNF696, ZNF615, ZNF25, PRDM9, GLI1, PFKM, ZSCAN21, SLC12A1, PCDH7, RBAK, SECISBP2, FMNL2, NBEA, ZNF316, RGS3, PPTC7, PLXNB2, ZNF169, ZNF322, KLF16, TXNDC11, CEP170B, COL11A2, NF1, NUP155, ZNF84, GPATCH2L, GLIS1, RYR1, DNMT3B, IQCN, FGG, CCSER2, C10orf143, TMEM123, SLC12A6, HK1, GLI3, SLC2A9, ZNF79, ADAM22, LMTK1, ZNF16, SLC12A2, MTMR4, ZNF674, MMRN1, SLC38A4, ZNF222, ZNF317, KLF14, MIS18BP1, IDS, SLC12A5, ZNF699, ZNF624, ZNF205, ZNF324B

Column: 41598_2017_5960_MOESM5_ESM.xlsx-Supplementary_Table_5-Unnamed_308
Caption: (PKSP) search to identify novel putative substrates of these kinases. The resulting search produced 1234**5**  Supplementary Table 5
Genes (684): ITSN1, MTERF4, ASPH, OLFML2A, B4GALNT4, ARFGEF3, MIGA2, GABRQ, GINS4, VCPIP1, FXYD5, CDK15, STRIP1, LOC102724428, PRR12, FNDC1, NRDE2, NCKIPSD, TXLNB, RIMS1, GAB1, TJP1, PTPRF, PRAMEF1, CHML, KIF1B, POGZ, RBM22, AMACR, NR4A3, SYNE2, SLC6A12, GLI3, AFG2A, ATF6, DERL3, MAEA, ZBTB20, LRP1, EDRF1, COL7A1, PLXNB1, UCN2, CAMSAP1, GSX2, ARHGAP36, NYAP1, HDGFL2, LRRC46, TXNDC11, ABHD10, PKHD1L1, UNC13A, CDYL, DYNC1I2, TCOF1, SMCR8, NACA, SYT6, BANK1, MROH8, BORCS8, RAD18, JAML, NABP2, FBXO10, GSTP1, EHMT1, KMT2A, ZNF462, ZSWIM8, CNST, IL17RD, SAXO6, THOC2, XPNPEP2, HTR2C, CEBPZ, SEC14L1, BLTP3B, BMPR2, RGL4, QSER1, SLFNL1, LRRC37A3, CASS4, CTCF, MKX, HIF1A, LMTK1, SBF1, AP1B1, GOLGA6D, COIL, FILIP1L, NAGLU, ZNF408, KIF19, SIGLEC9, SP140, SIK3, SCARF1, SLC16A8, RABEPK, JAG2, BMS1, ARID1B, NTN4, CDH15, GLT8D2, RNPC3, SIK2, CHD8, CKAP4, CX3CL1, SAP30BP, VCAN, TULP4, KMT2C, KAT2A, C8orf58, NAV3, ZNF654, AGTPBP1, TMEM94, NOC2L, DSPP, MLLT3, UTP25, ZNF638, CCNP, MUC20, FUS, JADE1, EIF2AK4, FAM170B, HIVEP2, SRFBP1, BMX, SIK1, PHF1, ULK4, LRRC70, ADGRV1, VPS13C, OR5W2, SKIDA1, MAP3K4, LRRC56, SLX4, CCDC88A, PTCRA, PKNOX1, HLX, NUP214, XAF1, ATM, MSL2, OR5F1, PLCG1, GNAT2, ERBB2, CNTLN, TRIOBP, NSD2, KLHDC4, CDK11A, KANSL1, FNDC5, MAPT, ZNF207, GCC1, ZNF423, NRBP1, F11, AFF4, ZSCAN22, PRKAA2, DHX16, RIC1, PRAMEF14, GFRA3, HELZ2, SRCAP, CTNNBL1, AFG2B, EME1, ZNF598, KIAA1614, BPTF, CERS4, LRRC37A2, LNPEP, SEC16A, ESRRB, HES1, POU2F1, OSBP, SPTBN1, ZNF629, TRPV2, STK24, KANK3, ZNF521, BIN2, HMGA1, PHLPP1, CUZD1, CMYA5, MEI1, GOLGA6C, MAGI2, GAS2L1, SRRM2, ATXN7L3, CENPT, ASCL3, KALRN, WTAP, RBBP6, SUPT16H, MAPK8IP1, FCGR2C, NPAS3, CD52, TMEM200C, PLD2, AFDN, NACAD, HMGXB3, MGA, C12orf43, UBE3C, ABCB9, NR3C1, EHMT2, MAGEB6B, ESRRG, NR4A1, RTN4, ITPKB, NCOA1, CDK14, ETV3, ZNF469, PKN1, SALL3, IGF1R, CHFR, LTN1, CD74, MCF2L, NPHP1, SCLY, ANKRD11, DLX2, PKD1L1, HOOK3, MUC19, RNF182, CDK11B, SYK, CRX, MSANTD1, DCAF8L1, PRAM1, RIMKLB, MMP8, SHC1, CFAP44, PALLD, ANGPT2, CARD6, SECISBP2L, TENM2, GDF10, TRIP12, UNC13B, TMEM119, TAF15, JHY, IFT88, PROX1, FAT1, CBY3, SPRY1, SLC39A14, NMT2, UBR4, SOWAHC, WDFY3, IRS1, MIER2, SERPIND1, CEP170, SLC1A3, PHF12, CCSAP, CDK5RAP2, PRAMEF2, MED13L, SPEG, CACNA1G, ZFYVE26, EVC2, SOWAHB, ZNF644, SLC39A6, CCNT2, ZFP91, SPTAN1, OTX1, WAC, AGL, XRCC4, BSN, ANKS1A, ZFYVE16, YLPM1, SPATS2, ANKRD22, CENPF, SNAP91, EIF3CL, USP25, BRINP3, UTY, BRD4, HR, UNC13C, CES3, EPHB4, SPACA1, CBX2, NT5E, TPP1, RAI1, SYNE1, CSRNP2, GTF2IRD1, SLC35C1, CGB7, PPP2R3C, CCDC142, SGTA, HCFC2, TACC2, ERF, YWHAZ, IWS1, GSC, MCOLN1, NDST4, CHMP4A, MAMDC2, TTN, PRICKLE3, GRID2IP, GPRIN2, MYO16, MUC16, VPS39, ADGRG2, CASKIN1, CEP68, CETP, RPRD2, FAM193B, CPNE4, RBM19, SHPRH, ZNF395, TSC2, MADD, KDM5C, PHB1, IRAK1, VDR, CHD1, CDC25B, GOLGA6A, RTF1, ASXL3, EEF1AKMT3, YWHAE, LHX1, ZSWIM2, GREB1, RSF1, TOR1AIP2, PDE4DIP, HES2, EHBP1L1, GCNA, CYTH1, ZNF516, KDM5D, SFN, NKAP, LMX1B, PPP1R15B, CIART, BMP2K, PHRF1, RRP9, PCLO, SLC1A5, SCHIP1, TMC3, DNHD1, TRPC4, GPRIN3, ZCWPW2, CEP192, NT5C1B, LPIN2, KNL1, EIF5B, SH3RF1, HOXC10, FCGR2A, NR2F6, NHSL2, PLEKHA6, SPATA7, MDC1, PML, MAP1B, CNTNAP3, CACNA2D2, GLB1, PPP1R26, TERF2, CADPS2, SI, MROH7, CFAP54, YIF1A, RNF149, FGD1, TNS1, FSCB, ARID4B, MARK1, SULT1A2, FGD6, SHANK2, INO80, PRKCSH, TRIM42, ZNF257, ARHGAP6, ARHGEF7, RAPGEF1, GPBP1L1, GPR156, HIPK1, EDC3, IGFN1, KIF2A, BRPF1, ST18, SETD1B, EGR1, MARK2, TEX55, ABCB10, CGB3, USP7, ZNF185, CWC22, SZT2, IFT38, EIF3C, CHD6, TECPR1, FPGT, MBTD1, SGF29, KIF7, MYCBP2, SETDB1, CGB2, TAF6, GSDMD, JCAD, PATJ, TASOR2, ZMYND8, PGR, ZFHX3, LEMD1, STAG3, CCDC196, SPAG17, BRWD1, BRD2, PRKD2, NAV2, STIM1, DSC3, EML6, C7orf57, MAOB, BMP1, LRRC37A, ZFHX4, SH2B3, ZNF639, IFNAR1, SETD3, PLPPR3, TNIK, CRAMP1, TG, CLEC17A, MXRA5, NKTR, SLC25A37, PDS5B, FANCD2, HOXD13, MAN2B1, SUZ12, SH3BP2, CRACD, TRIP10, APP, FDXACB1, LCP2, IL12RB2, PAM, POU3F1, FOXF2, SLBP, NINL, DCAF5, SGIP1, KIF18A, NRK, CHD9, BRD1, FGD3, FCRL3, GFRA1, CEP41, EPHB3, DMRT3, MARK3, TEKT3, MYPN, PRMT2IP, CHRM2, NDFIP2, CHRNA9, CHD1L, CHD2, NXF2, STK25, RNF215, KCTD12, OPN3, WDR46, CSMD2, HECTD4, ARID5B, ZNRF3, CDC42BPB, SEL1L, TRIM37, USP14, AKAP6, MGARP, PRKAA1, BAG3, NIM1K, RNF17, BRIP1, KDM6B, TNKS2, MEIOSIN, TCHHL1, EXD3, ALPK2, OR5AR1, MECR, TMEM131L, OTUD5, DSCAM, TSPAN8, NR1D2, TOM1L1, RESF1, SELPLG, UHMK1, RNF166, DMP1, ATL2, RBM10, PHF24, EXOSC10, CCNG2, GCSAM, UBN2, MAP7D3, OR8D4, DACT2, HTATSF1, NT5C1B-RDH14, TBC1D9B, SCML2, GTF2E1, BIRC6, DPP3, ARHGAP33, SMARCE1, KDM2B, CGB1, CERT1, SLC1A6, GPATCH2, UPF2, WDR19, SLC1A7, ZBED4, PSD2, CARMIL3, GTF2F1, ALMS1, ERCC6L, ANK2, ZNF609, FAM194C, PARP3, KPNA6, PHOX2A, ST13, TGS1, AFF1, BAZ1B, TNNI3K, FAM153A, GRAMD1B, CBX8, FPGT-TNNI3K, FOSB, ZC3H6, LIMCH1, USP34, FOXA1, UBTD1, RMDN2, CEACAM5, SLC30A3, SDE2, XRCC5, ZCCHC10, RBM15, ERN1, NKAPD1, LONRF2, ARHGEF4, ATRX, PRRC2C, FOXO6, PENK, FBXO38, GATA2, PPIG, MARK4, CAVIN2, JMJD1C, PELP1, PNPLA3, BLNK, IQSEC2, SETD5, KCNN2, STIL, POLR2M, VGF, NPFF, TTC14, ZSWIM5
